Paper: PMC12786305
Source: Rummagene, which extracts columns of genes from supplementary tables. Genes are given as human symbols even where the study used another organism, and not in the table's order.

Column: ADVS-13-e12620-s001.pdf-7-Unnamed_0
Genes (55): ACTB ALOX5AP AREG BCAS2 BIN2 CALM3 CARD16 CCL3 CCL4 CCL4L2 CD69 CEBPD COTL1 CTSD DDX27 DDX3Y DNAJB1 DNAJB4 DUSP1 EMB ERN1 EVL FOS GBP5 GZMA GZMB GZMK HAVCR2 HCST HLA-F HSPA1A IFITM1 IFNG IL4R ISG20 JUN KLF6 KLHL6 LAT2 LY6E MATK NFKBIA NFKBID NR4A1 PARP8 PLP2 PPP1R15A RGS1 RNF213 SH3BGRL SYAP1 TSC22D3 TXK USP16 VPS28

Column: ADVS-13-e12620-s001.pdf-8-TYROBP
Genes (45): ADGRE5 ANAPC16 ANKRD44 APOL6 ARID1B ATP6V1F BBLN BST2 CASP4 CORO1A COX20 CRIP1 CRYBG1 CTSW FAM177A1 FCER1G FOXN3 GMFG GRK2 GZMM HSP90AA1 HSPA1B HSPE1 HSPH1 IFITM3 IL2RB IRF8 JUNB KDM5B LSP1 MYADM NAMPT NOP58 PAXX PDE4A RESF1 RIN3 RPS4Y1 SIAH2 SLA2 STARD3NL TLN1 UBC VPS13C ZBTB16

Column: ADVS-13-e12620-s001.pdf-10-ANXA11
Genes (58): AREG ATP1B1 B3GNT7 B4GALT1 CD7 CREM DENND4A DUSP4 EML4 ERGIC1 FGFR1OP2 GPX4 IKZF2 IRAG2 KDM5B KLHL6 LEPROTL1 LPXN MKNK2 MRPS6 NFAT5 NFKB2 PAK1 PDE4B PPP1CB PRKX PTMA RAB21 RALGAPA1 RAMP1 RHBDF2 RIN3 RPL9 RPLP0 RPS2 RPS5 SARAF SEC14L1 SERBP1 SESN1 SIPA1L1 SLC16A3 SNX9 SPAG1 STAG2 SYPL1 TAGLN2 TAMALIN TGFB1 TMEM123 TNFRSF9 TRAF1 WHRN WSB1 ZBTB16 ZEB1 ZFP36L2 ZFPM1

Column: ADVS-13-e12620-s001.pdf-11-FYN
Genes (57): ADGRE5 AGPAT4 ANKRD11 ASAP1 BCL2A1 BICDL1 BID BRD1 BZW1 CAPG CHMP4B CLDND1 CNOT6L CPNE1 CTNNB1 CXCR4 CYLD CYSTM1 ELL2 EMD EZR FBXO34 FOXP1 GSPT1 H3-3A HNRNPC IFITM2 IL2RB IL4R KLRD1 LRRFIP1 LYST MSN NCK2 OGT PGRMC2 PIK3R1 PIM2 PPP1R14B PSMD13 RANBP2 RBPJ RERE RHOF SERPINB9 SKIL SLC38A1 SLC7A5 SMAD3 SYAP1 SYTL3 TMEM120B TMSB4X TNFRSF4 USP47 VDAC1 ZHX2

Column: ADVS-13-e12620-s001.pdf-12-RUNX3
Genes (56): AKNA ARID4B BCL6 BRAF CBLB CDC37 CHD4 CNOT2 COTL1 DHRS3 EIF5B FAM107B FTH1 FXYD5 GALNT11 GNA13 GOLGB1 HBS1L HDGF HDLBP HIF1A HIVEP2 ID2 IL21R IRF8 JARID2 KMT2E LARP1 LDHA MBP MCTP2 MRPL14 NAP1L1 NFKBIZ NR4A3 OTULIN PAK2 PBXIP1 PLP2 PRRC2C QKI RALA RAP1B RPL23 SIK3 SKI STAT4 STK17A STK4 TAB2 TES TNIP1 TRAF4 TRAF5 UBE2F ZC3H18

Column: ADVS-13-e12620-s001.pdf-13-CMTM6
Genes (58): ABHD17B ACTN4 AHR AKAP13 ARRDC2 CARD19 CCDC93 CD63 CMIP CRYBG1 CSNK1D CTSZ DAAM1 EDF1 ETS1 GPR65 HOOK3 IPO7 IRF2BP2 KDM2B KTN1 LPIN1 LRPAP1 MARCHF7 OTUD5 PABPC4 PCMTD1 PDCD4 PDXK PHF20 PIM3 POLR2L PRDX6 PSMD7 PTK2B RAB8B RAD21 RALGDS RBM17 RHOG RPL13A RSL1D1 S100A11 SACM1L SEC11A SLFN13 SOS2 SPRY1 ST3GAL1 SURF4 TIPARP TUBA4A TUT4 USP12 USP15 WDR48 YBX3 ZNF331

Column: ADVS-13-e12620-s001.pdf-14-RAB9A
Genes (56): AKAP17A APMAP ARFGAP3 ARHGEF2 BIRC2 CD300A CEBPD CEBPZ CLINT1 CLPP CSNK2A1 DDX21 EHD1 EIF3E EIF4G2 ELOVL5 FLNA FMNL1 FNBP1 HMGA1 IFNGR1 IL10RA IL18RAP KMT2C LAPTM4A LAT2 LFNG MAFF MAPKAPK2 MORF4L2 N4BP1 NARF NBEAL1 NDUFS5 NIBAN1 NPEPPS NR3C1 PDE7A POLR2K PRMT1 RELA RPS17 RPS6KA3 SEPTIN11 SINHCAF SLC25A36 SPAG9 STT3B TMBIM6 TRABD UBE2I UBE2M ZC3H7A ZCCHC2 ZNF267 ZNF706

Column: ADVS-13-e12620-s001.pdf-15-NFKBID
Genes (56): ANP32A APLP2 ASH1L ATP1B3 BCLAF1 BEX4 CAB39 CAST CBX6 CIAO2B CSNK1G3 DDAH2 DHX9 EIF1AX EIF3J EIF5A FBL GSTO1 GYPC H2AJ HSP90B1 HUWE1 ITM2A LUC7L MAT2A MED13 NAP1L4 NIPBL NPAT OXSR1 PA2G4 PCMT1 PHF1 PRKAR1A PUM1 RNF145 RNPS1 RPL7L1 RWDD1 SAFB2 SEMA4D SEPTIN2 SETD5 SLC39A10 SMARCC1 TACC1 TENT4B THRAP3 TM9SF3 TUBB TXNRD1 UBA6 UBE2R2 USP1 VAPA YARS1

Column: ADVS-13-e12620-s001.pdf-16-PSME4
Genes (54): AHNAK ATP11B BDP1 C11orf58 C1QBP CCNT1 CCT8 CELF1 CLK4 COPB1 CRCP CSNK1A1 CUL3 DNAJC1 DYNLT1 EIF2AK3 ENO1 ETF1 FLOT1 FYTTD1 G3BP2 GNL3 H1-4 IL27RA IRF7 KAT6A KCTD20 KPNA4 LAMTOR5 MAT2B OFD1 PCNP PIK3AP1 PLEKHO1 POLE3 PPA1 PPM1G RANGAP1 RELB RLF RNF19A RSF1 SCFD1 SELENOS SETD2 SMC4 SRPK1 TAX1BP1 TMED2 TNRC6B TNRC6C TTC39C WDR82 ZC3H15

Column: ADVS-13-e12620-s001.pdf-17-DDX27
Genes (58): ARL4C B2M BNIP3L BRD4 CCL5 CD83 CDK17 CEMIP2 COX5A CPD CST7 CWC25 DSTN ENC1 FCGR3A FGFBP2 GNG2 GTF3C1 GZMB GZMH HLA-B HLA-C HLA-E HSH2D IGF2R INPP5D INSIG1 MRFAP1 NKG7 NT5C3A PLEK PPP2R5C PRDM1 PRF1 PTPRC PYHIN1 RAB5A RANBP1 RB1CC1 RORA RTF2 S1PR5 SAR1B SERINC3 SH2D1A SIVA1 SLA2 SPON2 SYNE2 TGFBR3 TMEM243 TNFRSF1B TOR1AIP2 UBR5 UQCRC2 USP9X ZEB2 ZFC3H1

Column: ADVS-13-e12620-s001.pdf-18-FTL
Genes (56): ABHD17A ABI3 ADGRG1 ADRB2 ARID5B ARPC2 BCL11B C12orf75 C1orf21 CCL4 CCL4L2 CD247 CD48 CELF2 CHST12 CLEC2D CTSC CYBA DTHD1 EFHD2 ERP29 F2R FGL2 FKBP11 GCLM GK5 GNPTAB HLA-A IFI16 IKZF3 ISG20 ITGB2 KLF2 LGALS1 LITAF LPCAT1 LYAR MAF MCOLN2 MT2A ORAI1 PBX4 PRKCB PRKCH PTMS PTP4A2 RPL3 S100A4 S100A6 SLC15A4 SLFN12L STAT5B SYNE1 TFDP2 TMSB10 ZBTB38

Column: ADVS-13-e12620-s001.pdf-19-MYL12B
Genes (55): APLP2 APMAP ARAP2 ARL6IP5 ARPC5 ARRB2 BMAL1 CALM1 CAPN2 CD99 CEP78 CYFIP2 DGKD DIAPH1 EPG5 FLNA GAPDH GIMAP7 GZMM HAVCR2 HLA-DPB1 IQGAP2 ITGAL KLF3 LBH LCK LCP1 LIMD2 LYN MAN1A1 MGAT4A MXRA7 MYO1F NFATC2 PDIA3 PDIA6 PFN1 PGAM1 PPIB PTPRE RAP1B RAPGEF1 RASA3 RASGRP1 RNF213 SAMD3 SELPLG SH3BGRL3 SH3KBP1 SLA SUB1 TERF1 TLE5 TMEM50A YBX1

Column: ADVS-13-e12620-s001.pdf-20-PTPN22
Genes (57): AAK1 ADD3 APBB1IP APOL6 ARHGAP25 ATP1B3 BCL7C CCDC88C CD47 CD53 CEBPB DEK DHRS7 DUSP5 EIF4G3 EMP3 FYN GGA2 GIMAP4 GLIPR1 GLRX HCLS1 HMGB2 IRF2 ITK LAPTM5 LBR METRNL MORC3 MYH9 MYL12A MYO1G NHERF1 OSBPL8 PITPNC1 PRR5L PSAP PSMB8 PTPRA RAB27A RRBP1 SDCBP SH2D2A SRPK2 SSR2 STK10 STK38 SYTL3 TBX21 TGFBR2 TNFRSF14 TNIP2 TUT7 UPP1 UQCRB VTI1B WNK1

Column: ADVS-13-e12620-s001.pdf-21-SLA2
Genes (58): ADAM10 ANKRD12 ANXA2 ARHGEF3 ATP6V0E1 ATXN1 AUTS2 BLOC1S1 C1orf35 CCND3 CCNI CD3E CMC1 CMIP DIP2A HNRNPR IL2RG ISCU KLRF1 LSM14A MANF MAPRE2 MBP MGAT1 MOB2 MTPN MYBL1 NAP1L4 NDFIP1 NSD3 OPTN PIP4K2A PKM PPDPF PPP1R16B PRMT2 PSMA3 PTPN12 PTPN4 RAP2B RHOC RNF166 RO60 SEC11C SIRT2 SLAMF7 SP140 SPATA13 SPCS2 STAT5A TCF25 TMA7 TMEM59 TRAM1 TRAPPC10 UBL3 WASF2 ZBTB1

Column: ADVS-13-e12620-s001.pdf-22-SPN
Genes (55): ADAR BRD7 BTN3A2 CAPZA1 CCDC186 CCNDBP1 CCSER2 CDC42SE2 CIB1 CMPK1 CSNK1G2 DYNLT1 EBP EIF4B EPS15 ERBIN GHITM HLA-DPA1 HMGN2 IKZF1 KLRC2 LNPEP LYST MACF1 MECP2 N4BP2L2 ODC1 ORMDL1 OSTF1 PLAAT4 PLAC8 PRELID1 PRKACB PSMB9 PSME1 RABGAP1L RASA2 RFC1 RIPOR2 RNF168 SETX SF3B2 SLTM SMC3 SPEN SPOCK2 STAT3 STAU1 TECR TMEM160 TOMM20 UBE2R2 UTRN WDR1 ZNF292

Column: ADVS-13-e12620-s001.pdf-23-EID1
Genes (56): ARHGAP30 ARIH2 ARL8A ATP1A1 ATP2B1 ATP5MK BPTF CD300A CDK2AP2 CLTA CRBN CREBBP CREBRF CYRIB CYTH1 EIF3A EPB41 FAM117A FYB1 GCC2 HERPUD2 HP1BP3 IGBP1 JADE2 KMT2A LASP1 LPIN2 MSL1 MVD NDUFB2 NFIL3 NSMCE3 PTPN1 PTPN7 RAC2 RAP1A RNF149 RPS27L SH3BGRL SMARCA2 SPCS3 SRP9 SRSF9 ST8SIA4 TAOK3 THRAP3 TIAL1 TMED9 TP53BP2 TXNRD1 UBE2K UQCRFS1 USP7 XRN1 YPEL3 ZC3H13

Column: ADVS-13-e12620-s001.pdf-24-XRN2
Genes (57): ADD1 ADNP ANXA6 ARPC1B ARPC4 ATP2B4 ATP5IF1 ATP6V0B BAX BLTP1 CAP1 CAPZB CDK13 COX14 DCP2 DGKZ EIF2S3 EIF3L ERP44 FBXW7 FRG1 ISCA1 KCTD20 KDELR2 KIF2A MDM4 MRPS34 NDUFA1 NDUFA12 P4HB PDCD7 PHF20L1 POLR1D PSMB3 PSMB6 PTBP3 RAB10 RAB14 RAB18 RBM38 RNF115 RNF7 SNRNP200 SPSB3 SRPK1 SSH2 SYF2 TBCA TGOLN2 TMEM258 TMOD3 TNFAIP8 TRIM22 TRPM7 UQCR10 YAF2 ZBTB7A

Column: ADVS-13-e12620-s001.pdf-25-MED10
Genes (57): ANXA5 ATF3 AURKAIP1 BAG3 BCL9L CACYBP CD69 CHD3 CLK1 CSDE1 CXCL8 DEDD2 DNAJA1 DNAJB1 DNAJB4 DR1 DUSP1 DUSP2 EGR1 ESYT2 FOS FOSB GBP4 GTF3A HNRNPL HSH2D HSP90AA1 HSPA1A HSPA1B HSPA6 HSPA8 HSPB1 HSPE1 HSPH1 IER5 JUN JUNB JUND KLF6 MAP2K2 MAT2B NR4A1 PPP1CA PPP1R15A PRDX5 RAB29 RGCC RGS1 SAFB SAMD9 SERPINB1 SERPINH1 STARD3NL UBC UHMK1 ZFAND2A ZFP36

Column: ADVS-13-e12620-s001.pdf-26-HSP90AB1
Genes (53): ANKRD37 AREG ARL5B BCAS2 BTG2 CCNL1 CCT4 CHD2 CHORDC1 CKS2 CSRNP1 DNAJB6 EIF4A2 GADD45B GADD45G H3-3B HNRNPU HSPD1 IER2 IER5L IFRD1 LMNA MAFF MCL1 MRPL18 MYADM MYLIP NEU1 NFKBIA NKRF NR4A2 RASGEF1B RGS2 RHOB SLC2A3 SPRY1 SPRY2 SRSF3 TAGAP TCP1 TENT5A TNFSF14 TRA2B TSEN34 TXNIP UBB UBE2S XCL1 YPEL5 ZBTB10 ZC3H12A ZC3HAV1 ZFP36L1

Column: ADVS-13-e12620-s001.pdf-27-PHLDA1
Genes (57): ABHD3 AHR AHSA1 AMD1 ATP1B1 AZIN1 CD83 CGAS CITED2 CYCS DDIT4 DDX3X DOK2 DUSP10 DYNLL1 EIF4A3 EIF5 FUS GADD45A GATA3 GPBP1 H2AX HEXIM1 HMGCS1 HSPA9 IER3 INTS6 JMJD6 MIDEAS MIDN MOB4 MXD1 NABP1 NFKBID NFKBIZ NOP58 NUDT4 PDE4B PIK3IP1 PMAIP1 PPP1R10 PPP1R15B PPP1R2 PRMT9 RAB11FIP1 REX1BD SBDS SERTAD1 SFPQ SLC38A2 TAF7 TRA2A TSC22D3 TSPYL2 TUBA1A ZNF331 ZNF394

Column: ADVS-13-e12620-s001.pdf-28-TNFAIP3
Genes (55): ACAP1 AFF4 ARL4A ARRDC3 B3GNT2 BEX4 BHLHE40 BRD2 BUD31 CDKN1A CDKN1B CEBPD CHMP1B COPA COTL1 DDIT3 DUSP4 EIF4A1 ERN1 EVL FKBP4 FYB1 GPX1 HES4 IFNG IRF1 KAT6B KDM2A KLHL6 LUZP1 MAP3K8 NAMPT NBEAL1 NUFIP2 NXT1 PER1 PIM3 PNPLA8 PRR7 RBBP6 RPL22L1 RSRC2 SAT1 SIAH2 SOCS1 SPTY2D1 TAMALIN TIPARP TOB1 TOPORS TSC22D2 VMP1 XCL2 YTHDC1 ZFAND5

Column: ADVS-13-e12620-s001.pdf-29-HECA
Genes (56): ACTB APOL6 BAG3 BCL2 C12orf75 CACYBP CCDC59 CCL3 CCL4 CCL4L2 CCL5 CDKN2D CGAS CTSC DEDD2 DNAJA1 DNAJB1 FCGR3A FGFBP2 GLA GZMA GZMH HERPUD1 HSP90AA1 HSPA1A HSPA1B HSPA6 HSPA8 HSPE1 HSPH1 IFNG JUN KLF2 LDLR NECAP2 NKG7 PAF1 PMAIP1 PPP1R15A PRDM1 RGS2 S100A4 SLC39A10 SPON2 SRSF7 STIP1 SYNE1 SYNE2 TNF TRMT10C TXNIP UBB UBC UBE2S ZFAND2A ZNF326

Column: ADVS-13-e12620-s001.pdf-30-TMSB10
Genes (56): ADGRG1 ADRB2 AHSA1 AMD1 ANXA1 ATF3 BCL11B BIN2 CALM1 CCL3L1 CD69 CDC42EP3 CHORDC1 CKS2 CYBA DNAJB4 DNAJB6 DOK2 DYNLL1 ENC1 ERN1 GADD45B GBP5 GNG2 GZMM H3-3B HCST HSP90AB1 HSPB1 IDI1 IER5L IRF1 ITGB2 JUNB KLF6 LYAR MRPL18 MXD1 MYBL1 MYLIP NCR3 NEDD9 NEU1 PFN1 PLEK PYHIN1 RIPK2 RNF213 SERPINH1 SH3BGRL3 SLC20A1 SRSF3 TLE5 TOB1 UAP1 ZC3HAV1

Column: ADVS-13-e12620-s001.pdf-31-ARPC5L
Genes (54): ACTG1 ARHGEF3 ARL4C ARRDC3 AZIN1 BCAS2 BCL2 BTG2 CAPN2 CARD16 CCDC88C CCND3 CCT4 CD99 CEP78 CFL1 CIB1 CLK1 CYCS DDIT3 DNAJA4 DUSP5 EFHD2 EIF5 GNPTAB HSPD1 IL32 ITGAL KLRF1 LGALS1 MAF MYL12A MYO1F NDUFB7 NFIL3 NR4A2 ODC1 PLAAT4 PPP1R18 PPP1R2 PPP2R5C PRNP PTPN4 REX1BD S100A6 SBDS TBC1D10C TBCB TCP1 TNFSF9 TRA2B UCP2 UPP1 VMP1

Column: ADVS-13-e12620-s001.pdf-32-ANKRD37
Genes (56): ABHD3 BTG3 C12orf57 C1orf52 CAPZB CCDC85B CD3E CDKN1A CDKN2D CITED2 CORO1A DHRS7 DPP7 DSTN EBP ELOC EPC1 FKBP11 GCH1 GMFG H2AZ1 HERPUD1 HLA-DPA1 HLA-DPB1 HMGB2 HNRNPU HSPA5 ITK IVNS1ABP JPT1 MARCKSL1 MOB4 OAT PAXX PLIN2 POLR1F PRKACB PTMS RASSF1 RBM22 SAP18 SIAH2 SIGIRR SKAP1 ST8SIA4 SUN2 TAF7 TBX21 TECR TENT5A TGFBR3 TNFRSF14 VPS29 WAS ZAP70 ZBTB11

Column: ADVS-13-e12620-s001.pdf-33-NDUFB8
Genes (53): ABI1 ARHGEF1 ARPC4 BAX CASP8 CCNH CD52 CNN2 COPE COQ10B COX8A CYFIP2 CYRIB DAD1 DYNLL2 FKBP4 GLUL GSTK1 GTF3C1 H2AX HERPUD2 HMGN2 HSPA4 IER2 IER3 IER5 LAMTOR4 LBH MBNL2 MLLT6 MT2A NABP1 NDUFA12 NSD1 OSER1 PNPLA8 PTGER4 RASAL3 RNASEK SEC11C SEM1 SLC3A2 SS18L2 STIP1 TAF10 TAOK3 TERF1 TNFAIP8 TRAPPC4 TSC22D4 UGP2 UQCR11 VAMP2

Column: ADVS-13-e12620-s001.pdf-34-NFKBIB
Genes (55): ACP5 ALOX5AP ARL6IP4 ATP5PO ATP8B4 BANF1 C1orf21 CCL5 CD7 CD74 CHMP1B CMC2 COTL1 CSF1 CXCR6 DERL1 ENTPD1 GAPDH GTF2B GZMA GZMB GZMK HLA-DMA HLA-DPA1 HLA-DQA1 HLA-DQB1 HLA-DRA HLA-DRB1 IKZF3 IRF4 ITGA1 KLRC2 LAG3 LDLRAD4 LGALS3 LPIN2 NICOL1 NSMCE3 POLR1H PRF1 PRMT2 PRR13 PTMS SAMSN1 SELENOK SH2D1B SMIM26 SNRPB2 SRGAP3 TBCD TNFRSF9 TTN TUBA1C UHMK1 YWHAB

Column: ADVS-13-e12620-s001.pdf-35-PIN1
Genes (54): AKAP5 ARPC1B ARPC3 ARPC4 BST2 CALM3 CAP1 CARD16 CARD19 CD2 CD52 CD96 CKLF CORO1A COX6C COX7A2 ELOB GALNT2 GGA2 GIMAP4 GNLY GPRIN3 HDAC1 HLA-DPB1 IFI27L2 IL32 ITGAE ITM2A KIR2DL4 LCP1 MXD4 NCK1 NDUFC1 OST4 OSTF1 PLAAT4 PMF1 PPP1CA PRDX1 PSMB9 RALA RASAL3 RBX1 RGS10 SERPINB1 SLA2 SMC3 STAT5A SUMO2 SURF2 SURF4 TIGIT TTC1 UQCRB

Column: ADVS-13-e12620-s001.pdf-36-BAX
Genes (57): APBB1IP ASXL2 ATP2A2 ATP5MG C19orf53 CFL1 CHCHD10 CLEC2D EDF1 EP300 EVL FABP5 FAS GBP5 GIMAP7 GLIPR1 GSTO1 GZMH HOPX LAT2 LMAN2 LSM10 LSM2 MYH9 MYL12B NDUFA13 NDUFAB1 NDUFB4 NEDD8 PARK7 PBX4 PGK1 PKM PPP1R14B PRDX5 PSMA7 PTPN22 PTTG1 ROMO1 SEC61G SLC7A5 SLFN12L SLFN5 SMC4 SNRPF SPCS1 SPCS3 SRI SRSF9 SYNGR2 TBC1D10C TRAF5 TSPO UBE2L3 UBL5 UQCRC2 USP48

Column: ADVS-13-e12620-s001.pdf-37-OCIAD2
Genes (58): ABI3 ANXA2 ANXA5 CD81 CD99 CDC42SE2 CHST11 CHST12 CIAO1 CLDND1 CLTC COPS6 COX8A DNAJB14 DUSP4 EMC7 FIS1 GSPT1 HDLBP HMGB2 IL2RB ITGB1 ITM2C LAMTOR5 LPIN2 MDFIC MGST3 MPC2 NDUFB11 NDUFS5 NUDC OAZ1 PDCD4 PET100 PIK3AP1 PPM1G PPP1CC PPP1R16B PPP4C PRDX2 PRP4K PRRC2A PSMA4 PSMB1 PSMB8 RABAC1 RBPJ REEP5 SEM1 SEPTIN7 SRP14 STUB1 SYTL2 TMA7 TMCO1 TNFSF10 UBA2 WNK1

Column: ADVS-13-e12620-s001.pdf-38-PGAM1
Genes (58): ACTN4 ANXA7 ATP5IF1 ATP5MF ATP5MK BLOC1S1 CAPG CASP4 CCT6A CCT7 CIAO2B COMMD6 CREBZF DNAJA2 DOCK10 DR1 DYNLT1 FAM3C FASLG FKBP4 HUWE1 LCK LSP1 LY6E MAP2K2 METAP2 MSI2 N4BP1 NAMPT NDUFA12 NDUFA6 NDUFB8 NIBAN1 NOL7 PAIP2 PDCL3 PPDPF PPP1R35 PRKACB PSMB2 PSMB4 PSME2 RAB27A RNF213 RPS27L RTF2 SAMD3 SELENOW SHFL SPN SRP19 SUB1 TIAL1 TMEM248 TPR TXK UQCR10 ZBTB38

Column: ADVS-13-e12620-s001.pdf-39-COPB2
Genes (56): ABCB1 ACTB ANXA6 ATP5F1C ATP5MC3 ATP5PF ATP6V1F C21orf91 COPE COX7A2L CSTB DYNLRB1 EIF2S3 EIF3G GPR174 GSTK1 GSTP1 HCLS1 HEBP2 HSBP1 IK LDHB LPIN1 LSM8 MAGOH MAP4 MDH2 METTL9 MRPL57 MZT2B NCOA7 NDUFA1 NDUFB1 OTUB1 PAK2 PRELID1 PSMB3 PSMD13 RASGRP1 SF3B6 SNRPG SOD1 SPCS2 SSU72 STAT5B STOM STXBP3 SYNRG TBL1XR1 TIMM13 TNIP2 TRAPPC1 TTC39C TYROBP VPS28 ZMAT2

Column: ADVS-13-e12620-s001.pdf-40-BATF
Genes (58): ARF5 BACH1 BRK1 CCND2 CIB1 COPS9 COX14 CTSD CYSTM1 DGUOK DHRS7 EIF3M GID8 GTF2I HARS1 HERC1 ITM2B LSM7 MAN1A1 MIS18BP1 MRPL33 MRPL51 MRPL52 MRPS21 MYDGF MZT2A NCBP3 NCKAP1L NDUFB10 NIPBL NT5C PDCD10 PDIA6 PIK3CG PITPNC1 POMP PSMA5 PSMD8 PTPN1 RAB10 RB1CC1 RESF1 ROCK1 RWDD1 SELENOF SERINC1 SH2D2A SPSB3 STAM SUPT16H TBCB TMEM160 TMEM258 TMF1 TYMP UBA6 VTI1B ZNF217

Column: ADVS-13-e12620-s001.pdf-41-DCXR
Genes (57): ACADVL ADAM8 ANAPC16 AP2M1 ATP2B4 ATP5F1D ATP5MJ ATP5PD BBLN BIRC3 BRWD1 CANX CASP3 CEP350 CMTM3 COXFA4 DEGS1 EIF2S2 EIF6 EMB ERGIC1 ERH EVI2B GHITM HERPUD2 HES4 IL16 LIMS1 LSM1 MBD2 MBP PHF12 PLP2 PPIB PREX1 PRR13 PSMA1 RAB6A RPS19BP1 RPS6KA3 S100A10 SEC61B SIPA1 SIRAL2 SLAMF7 SMARCC1 SNRPD3 SUZ12 TCEA1 TRIP12 TUFM TXNL4A UBE2K UBE2N USP10 XRN1 ZNHIT1

Column: ADVS-13-e12620-s001.pdf-42-NDUFB9
Genes (57): ACTR2 AHR ARLN CAPRIN1 CD58 CDC26 CELF1 CHIC2 DDX60L DNAJC3 EPSTI1 FERMT3 FYB1 HERC5 IFI44 IFI44L IFI6 IFIT1 IFIT2 IFIT3 IFITM1 ISG15 ISG20 JPT1 KCTD20 KRAS LY6E M6PR MED28 MTHFD2 MX1 MX2 NDUFA3 NDUFV2 NEMF NKTR OAS1 OAS2 PARP14 PARP9 PHB2 PLSCR1 PRKD3 RAB5C RAC1 RAC2 RIGI RNF213 SACM1L SAMD9L SETD2 SKAP1 SLC4A7 SLK TAF15 TANK XAF1

Column: ADVS-13-e12620-s001.pdf-43-DRAP1
Genes (56): ADAR ADD3 ANGEL2 ANXA5 AUTS2 B2M BST2 BTN2A1 CCL3L1 CCL4 CCL4L2 CCL5 CWC22 DUSP12 EIF2AK2 FIP1L1 GNG5 HLA-C HLA-E HSH2D IFITM3 ITGAE KLF13 KLRC4 LAG3 LAP3 LNPEP MED29 NDUFB1 NT5C3A PLAAT4 PML PPM1K PRCC PSMB9 PSME1 RARS2 RBIS REEP5 SAMD9 SLA SLFN5 SP100 SP110 STAT1 STAT2 STRN3 SYTL3 TMSB10 TRANK1 TRAPPC2L TRIM22 TXNDC15 TYROBP UBTF ZBP1

Column: ADVS-13-e12620-s001.pdf-44-IRF9
Genes (56): AAK1 ARL4C ATP5MC2 C1orf21 CCDC85B CCL3 CD47 CHMP5 COX7C CYBC1 DHRS7 EVL GBP4 GFOD1 GOLGA8B GON4L GSTK1 GZMA GZMB IFI16 IFITM2 IL18R1 IRF7 JAK3 KLF9 ME2 MED15 MT2A MYL12A N4BP1 NEDD8 NKG7 OASL PARP8 PLCG2 PMAIP1 PPP2R5C PRKACB PSMB2 PSMC3 RER1 RNF149 RNMT RPA2 SAMD3 SECISBP2 SEPTIN7 SH2D2A SHFL SRSF1 TMEM123 TNFSF10 TRIM56 TXNIP ZBTB38 ZNF652

Column: ADVS-13-e12620-s001.pdf-45-UBE2J1
Genes (35): ABHD2 ANKIB1 ARFGAP2 ARMCX3 BTN3A1 CEP78 CPNE1 DAZAP2 EIF3H ETS1 F2R FYRD1 GBP5 GLUL H2AZ2 HADHA IK KLRC2 KLRK1 NFATC2 PDCD7 PHF11 PHF3 PLCL2 PSMB8 S100A4 SH3BGRL3 SIPA1 SMDT1 SP3 TMEM87A TOB1 USP16 UXT ZBTB20

Column: ADVS-13-e12620-s001.pdf-47-Unnamed_0
Genes (54): ADAM19 AGO2 ANKRD9 AREG BCAT1 BNC2 CCND3 CD55 CEMIP2 CXCR2 DDIT4 DUSP1 ELOVL6 FKBP5 FXYD7 GFPT2 GPATCH8 HERPUD1 HPGD HS3ST3B1 IL6ST INSR KIR2DL3 KIR2DL4 KLF9 LEF1 LRRC8C MGAM MMAB NIBAN1 NSD2 OGFRL1 OSBPL5 PCSK2 PRDM1 RAP1GDS1 RASGRP2 RGS1 RNF130 SLC1A5 SLC7A5 SMAP2 SPON2 STING1 SYTL3 TLE1 TNFAIP8 TSC22D3 TSPAN14 TUBA4A TXNIP XYLT1 ZBED4 ZBTB16

Column: ADVS-13-e12620-s001.pdf-48-SH3BP5
Genes (56): ADAR AGO2 BCOR CD164 CD53 CD7 CEBPB CELF2 CEP78 CFLAR CHST11 CNOT6L CXCR4 CYTIP DDI2 EMB ETS1 FCMR FGFBP2 FOXN3 FOXO1 GALNT10 GFOD1 GLIPR1 HECA HMGB2 IKZF1 IL2RB IL32 IRF2BPL KIF13B KLF2 LSP1 MAPK1 MCL1 MCTP2 MYH9 PARP8 PIK3IP1 PIP4K2A PLEK PLP2 PPP1CA PPP2R5C PSMB9 PTGER2 PXN SLC1A4 SRGN SSH2 SYNE1 TAPBP TSPYL2 XPO6 ZFP36L2 ZMYND8

Column: ADVS-13-e12620-s001.pdf-49-BIRC3
Genes (52): APOL1 APOL3 BCL2L1 BTG2 C2orf68 CD74 DDX60 DENND3 DRAP1 EIF2AK2 FASLG GBP1 GBP4 GBP5 HLA-DRA IDH2 IFIT5 LAP3 MRPS6 MYD88 NAPA NR3C1 NT5C3A ORAI2 OTULIN PARP12 PARP14 PARP9 PHLDA1 PIM2 PLAAT4 PRMT7 PTMS SAMD9 SBK1 SCARB2 SLAMF7 SLC25A1 SP110 SQLE TIGIT TMEM123 TOX TRIM21 TRIM22 TRIM5 TRIM69 TSPOAP1 WWC3 XAF1 YIPF5 ZCCHC2

Column: ADVS-13-e12620-s001.pdf-50-EHD4
Genes (54): ADAP1 ARHGAP31 BCL3 BST2 CD226 CD82 DDX60L DENND5A DHX58 DNPH1 DTX3L EPSTI1 GLIPR2 HERC5 HERC6 IFI44 IFI44L IFI6 IFIH1 IL15RA IRF7 IRF9 ITM2C KLF10 LAG3 LDLR MT2A MX1 NCOR2 NCS1 OAS1 OAS2 OAS3 OASL PARP10 PLSCR1 PRMT2IP RAB37 RASGEF1B RELB RGS3 RIGI RTP4 SAMD9L SPATS2L STAT1 TCF7 TNFSF10 TNFSF14 TRAF1 TREX1 USP18 USP49 XCL2

Column: ADVS-13-e12620-s001.pdf-51-C1orf61
Genes (12): CMPK2 ERICH3 ETV7 IFIT1 IFIT2 IFIT3 IFT56 IL1RN N4BP3 RSAD2 SAMD7 TACO1

Column: ADVS-13-e12620-s001.pdf-52-gene_name
Genes (40): ABCB1 AGPAT4 AREG BNC2 CCNG2 CH25H CXCR4 DUSP1 EEIG1 ELOVL6 ENPP5 FCMR FCRL6 FFAR2 FKBP5 FSD1 GLUL HPGD KLF2 KLF9 LPAR6 PARP8 PIK3IP1 PLEKHG3 RASGRP2 RCBTB2 SMAP2 SPON2 STING1 TCAF2 THAP8 TLE1 TMCC3 TRABD2A TSC22D3 TXNIP VAV3 YPEL1 ZFP36 ZFP36L2

Column: ADVS-13-e12620-s001.pdf-53-ABLIM1
Genes (54): BIN1 BTG1 CARD11 CASP8 CBFB CCDC69 CCL5 CD44 CD55 CD7 CEMIP2 CMTM6 DDIT4 DYRK2 EVI2B FOXO1 GADD45B GLCCI1 ID2 IL2RB MAPK1 MSN NR1D2 OGFRL1 OSBPL5 PARP4 PLEK POLR3GL PRKX PRR5L PXN RBPJ REL RESF1 RGS1 RIPOR2 SARAF SELPLG SH2D2A SLAMF6 SLC38A1 SMARCA2 SRGN SSH1 SSH2 ST3GAL1 STAT5A SYNE1 TGFBR3 TRERF1 TSPAN5 TUBA4A VASP ZFP36L1

Column: ADVS-13-e12620-s001.pdf-54-BHLHE40
Genes (53): ADAM19 BATF BATF3 BCL2A1 BCL6 CCR7 CD274 CD82 CD83 CREM CSF1 DUSP4 EGR2 FEZ1 FOXP4 FRMD4B GPR183 GRAMD1B HBEGF IER3 IL1RN IRF2BP2 ITGA1 JUNB KDM6B LGALS1 LTA LTB MAP3K8 MFSD2A NCOR2 NCS1 NFAT5 PDE4A PDE4B PTMS RGCC RGS16 SATB1 SOCS3 TIGIT TMEM217 TNF TNFAIP8 TNFRSF18 TNFRSF4 TNFRSF9 TNFSF10 TNFSF14 TRAF1 VIM XCL1 XCL2
